Paper: PMC12778109
Gene lists read by software from the paper's tables and supplementary files (Rummagene). Names were converted to human gene symbols, whatever the organism studied; row order is not kept.

Column: medi-105-e46841-s002.xlsx-Table_S3-id
Genes (1059): ACSS2, ACTBL2, ACTL7A, ACTL7B, ACTRT2, ADAM18, ADAM2, ADAMTS1, ADAMTS18, ADIG, AGPAT2, AGTR2, AKAP4, AKR1B10, ALX1, AMBN, AMTN, ANKRD7, ANXA13, APOL3, APOLD1, AQP12A, ARSH, ASB17, ASCL3, ATOH1, AVPR1A, BARHL2, BASP1, BRDT, BSPH1, BSX, C10orf120, C14orf39, C16orf82, C19orf25, C1orf94, C20orf141, C6orf118, C8orf74, CA10, CALHM3, CARD18, CARTPT, CCKAR, CCL1, CCL2, CCT8L2, CD24, CD300LD, CDH10, CDH9, CDK5R2, CDX4, CDY1, CDY1B, CDY2A, CDY2B, CEBPA, CEBPB, CEBPD, CETN1, CETP, CGB1, CGB2, CGB5, CHRNA6, CHRNA9, CHRNB3, CISH, CLDN17, CLEC3A, CLPS, CNGA3, COL5A3, COX7B2, CPLX3, CPXCR1, CRABP1, CRNN, CRYAA, CRYGA, CRYGB, CRYGC, CRYGD, CSF3, CSH1, CSH2, CSHL1, CSN1S1, CSN2, CST1, CST11, CST4, CST8, CST9, CST9L, CSTA, CT47A1, CT47A6, CT47A7, CTXN2, CTXN3, CXCL10, CXCL2, CXCL9, CYLC1, CYLC2, CYP11B1, CYP2C19, CYP7A1, DACH2, DAOA, DBX1, DBX2, DCAF8L1, DEFB103A, DEFB104B, DEFB105A, DEFB105B, DEFB106A, DEFB106B, DEFB107A, DEFB107B, DEFB108B, DEFB110, DEFB112, DEFB113, DEFB114, DEFB115, DEFB116, DEFB121, DEFB123, DEFB124, DEFB125, DEFB127, DEFB128, DEFB129, DEFB134, DEFB135, DLX2, DMP1, DMRTB1, DMRTC2, DNAJB8, DPPA5, DPRX, DRD3, DRGX, DSPP, DUSP1, DUSP10, DUSP21, DYTN, EEF1A2, EFHD1, EGR1, EGR4, ELAVL2, ENO3, EPHA2, ESX1, ETS2, EVX1, EVX2, FABP4, FABP9, FADS1, FADS2, FAM107A, FAM181A, FAM24A, FAM47A, FAM47B, FAM90A7, FASN, FBXO2, FCAMR, FEV, FEZF2, FFAR1, FGF16, FGF19, FGF3, FGF4, FGF8, FIBCD1, FMO1, FNDC5, FOS, FOSB, FOSL2, FOXB2, FOXG1, FOXI3, FOXR2, FRG2, FSHB, FTHL17, FTMT, GABRA1, GABRA6, GABRG2, GADD45B, GADD45G, GAGE1, GAGE10, GAGE12B, GAGE12C, GAGE12D, GAGE12E, GAGE12F, GAGE12H, GAGE12J, GAGE2A, GAS6, GAST, GBX1, GBX2, GCG, GCK, GFRA4, GFRAL, GH2, GINS2, GIP, GJA10, GJA8, GK2, GLRA2, GLT6D1, GNGT1, GOT1L1, GPAM, GPD1, GPHB5, GPR139, GPR148, GPR151, GPR32, GPR6, GPX5, GPX6, GRM4, GSC2, GSX1, GSX2, GTSF1L, GUCA1C, GUCY2F, HAL, HAND1, HBA1, HBA2, HBB, HBD, HBEGF, HDGFL1, HELT, HHLA1, HIPK3, HMGB4, HMGCS1, HMHB1, HMOX1, HMX1, HOXB1, HOXB13, HOXC11, HOXC12, HOXD1, HOXD11, HOXD12, HOXD13, HPRT1, HTN1, HTN3, HTR3C, HTR3D, IDI1, IFNA1, IFNA10, IFNA13, IFNA14, IFNA16, IFNA17, IFNA2, IFNA4, IFNA5, IFNA6, IFNA7, IFNA8, IFNB1, IFNE, IGFBP1, IGFBP2, IGFL1, IL17A, IL17C, IL1RAP, IL2, IL20, IL21, IL22, IL25, IL31, IL32, IL38, IL6, IL9, INHBB, INHBE, INSL5, IQCF1, IQCF2, IQCJ, IRS2, IRX4, ISG15, ISM1, IVL, JUNB, KCNA10, KCNG3, KCNG4, KCNK1, KCNK18, KCNK4, KCNV1, KHDC1L, KIF2B, KLF11, KLF4, KLF6, KLHDC7A, KLHL1, KLK15, KLK2, KLK3, KLK4, KLK9, KPLCE, KPRP, KRT222, KRT25, KRT26, KRT3, KRT33A, KRT33B, KRT34, KRT35, KRT37, KRT38, KRT75, KRT76, KRT82, KRT84, KRT9, KRTAP1-3, KRTAP10-11, KRTAP10-12, KRTAP10-2, KRTAP10-3, KRTAP10-5, KRTAP10-8, KRTAP10-9, KRTAP11-1, KRTAP12-1, KRTAP12-2, KRTAP12-3, KRTAP12-4, KRTAP13-1, KRTAP13-2, KRTAP13-3, KRTAP13-4, KRTAP15-1, KRTAP17-1, KRTAP19-1, KRTAP19-2, KRTAP19-3, KRTAP19-4, KRTAP19-5, KRTAP19-6, KRTAP19-7, KRTAP20-1, KRTAP20-2, KRTAP20-3, KRTAP21-1, KRTAP21-2, KRTAP21-3, KRTAP22-1, KRTAP22-2, KRTAP23-1, KRTAP26-1, KRTAP27-1, KRTAP3-1, KRTAP3-2, KRTAP4-1, KRTAP4-11, KRTAP4-2, KRTAP4-4, KRTAP4-5, KRTAP4-7, KRTAP5-11, KRTAP5-5, KRTAP6-1, KRTAP6-2, KRTAP6-3, KRTAP8-1, KRTAP9-3, KRTAP9-4, LACRT, LALBA, LBX1, LCE1A, LCE1B, LCE1C, LCE1D, LCE1E, LCE1F, LCE2A, LCE3B, LCE3C, LCE3D, LCE3E, LCE4A, LCE5A, LCN1, LCN9, LCNL1, LELP1, LEPR, LGALS13, LGALS14, LGALS4, LHX1, LHX5, LHX8, LIN28B, LIPI, LRIT1, LRRC10, LRRC31, LRRC52, LRTM1, LUZP4, LY6D, LY6H, LYVE1, MAGEA1, MAGEA10, MAGEA11, MAGEA12, MAGEA2, MAGEA2B, MAGEA3, MAGEA4, MAGEA6, MAGEA9B, MAGEB1, MAGEB10, MAGEB18, MAGEB2, MAGEB3, MAGEB6, MAGEC1, MAGEC2, MAMDC4, MBD3L1, MBD3L2, MBD3L5, MC2R, MC3R, ME1, MEPE, MLN, MMP13, MMP20, MMP26, MMRN1, MOS, MRGPRX1, MRGPRX2, MRGPRX4, MS4A13, MS4A15, MS4A5, MT1A, MT1B, MT1M, MT4, MVD, MVK, MYC, MYF5, NAMPT, NDST4, NEU2, NEUROD1, NEUROD4, NEUROG1, NFKBIZ, NKX2-1, NKX2-2, NKX2-5, NKX2-8, NKX6-1, NKX6-3, NLRP13, NLRP5, NMS, NMUR2, NNMT, NOBOX, NOX3, NPBWR2, NPS, NPSR1, NPVF, NR0B1, NR4A1, NR4A2, NRSN1, NTSR2, NYX, OC90, ODF1, OLAH, OLFM2, OLIG3, OPN1LW, OPN1MW, OPN1MW2, OPTC, OR10A3, OR10A4, OR10A5, OR10A6, OR10A7, OR10AD1, OR10AG1, OR10C1, OR10G2, OR10G3, OR10G4, OR10G7, OR10G8, OR10G9, OR10H1, OR10H2, OR10H3, OR10H4, OR10H5, OR10K1, OR10P1, OR10R2, OR10S1, OR10T2, OR10V1, OR10W1, OR10X1, OR10Z1, OR11H1, OR11H12, OR11H6, OR11L1, OR12D2, OR12D3, OR13G1, OR13H1, OR14A16, OR14C36, OR14I1, OR14J1, OR1A1, OR1A2, OR1C1, OR1D2, OR1D4, OR1D5, OR1G1, OR1I1, OR1L1, OR1L3, OR1M1, OR1N1, OR1Q1, OR1S1, OR1S2, OR2A2, OR2A25, OR2A5, OR2AG1, OR2AK2, OR2B11, OR2B2, OR2D2, OR2D3, OR2F1, OR2F2, OR2G2, OR2G3, OR2G6, OR2J2, OR2J3, OR2L3, OR2L8, OR2M2, OR2M3, OR2M4, OR2M5, OR2M7, OR2S2, OR2T1, OR2T10, OR2T11, OR2T12, OR2T27, OR2T3, OR2T35, OR2T4, OR2T6, OR2V2, OR2Y1, OR2Z1, OR4A15, OR4A16, OR4A47, OR4A5, OR4B1, OR4C11, OR4C12, OR4C13, OR4C15, OR4C16, OR4C3, OR4C45, OR4C46, OR4C6, OR4D10, OR4D11, OR4D2, OR4D5, OR4D6, OR4D9, OR4E2, OR4F15, OR4F17, OR4F29, OR4F5, OR4F6, OR4K1, OR4K13, OR4K14, OR4K15, OR4K17, OR4K2, OR4K5, OR4L1, OR4M1, OR4M2, OR4N4, OR4N5, OR4P4, OR4Q3, OR4S2, OR4X1, OR4X2, OR51A2, OR51A4, OR51A7, OR51B2, OR51B6, OR51D1, OR51F1, OR51F2, OR51G1, OR51G2, OR51I1, OR51I2, OR51L1, OR51M1, OR51Q1, OR51S1, OR51T1, OR51V1, OR52A1, OR52A5, OR52D1, OR52E2, OR52E4, OR52E6, OR52E8, OR52H1, OR52J3, OR52K1, OR52L1, OR52M1, OR52N1, OR52N5, OR52R1, OR56A1, OR56A3, OR56A4, OR5A2, OR5AC2, OR5AP2, OR5AR1, OR5AS1, OR5AU1, OR5B12, OR5B17, OR5B3, OR5C1, OR5D13, OR5D14, OR5D16, OR5D18, OR5F1, OR5H1, OR5H14, OR5H15, OR5H2, OR5H6, OR5I1, OR5J2, OR5K1, OR5K3, OR5K4, OR5L1, OR5L2, OR5M1, OR5M10, OR5M11, OR5M3, OR5M8, OR5M9, OR5P2, OR5P3, OR5T1, OR5T2, OR5T3, OR5V1, OR5W2, OR6A2, OR6B1, OR6B3, OR6C1, OR6C3, OR6C4, OR6C6, OR6C65, OR6C68, OR6C70, OR6C74, OR6C75, OR6C76, OR6F1, OR6K2, OR6K6, OR6M1, OR6N2, OR6P1, OR6Q1, OR6S1, OR6T1, OR6V1, OR6X1, OR6Y1, OR7A10, OR7A17, OR7A5, OR7C2, OR7D4, OR7E24, OR7G1, OR7G2, OR7G3, OR8A1, OR8B12, OR8B2, OR8B3, OR8B4, OR8B8, OR8D1, OR8D2, OR8G1, OR8G5, OR8H1, OR8H2, OR8H3, OR8I2, OR8J1, OR8J3, OR8K1, OR8K3, OR8K5, OR8S1, OR8U1, OR9A2, OR9A4, OR9G1, OR9G4, OR9I1, OR9K2, OR9Q1, OR9Q2, OTOP1, OTP, OTUD6A, OTX2, P4HA1, PAGE1, PAGE3, PANX3, PASD1, PAX4, PBOV1, PCDHB1, PCK1, PDCL2, PDE6H, PEG10, PFKFB3, PGK2, PHF21B, PHLDA1, PHOX2B, PIM1, PLA2G2E, PLA2G4D, PNLIP, PNRC1, POTEA, POTEB, POTEC, POTED, POU3F3, POU4F2, PPARGC1A, PPP1R3C, PRAP1, PRG3, PRL, PRM1, PRM2, PRM3, PRR20E, PRR23A, PRSS38, PSG11, PSG2, PSG3, PSKH2, PTF1A, PTGS2, PTH, PTH2, PURG, RASD1, RAX, RBMS1, RBMY1A1, RBMY1B, RBMY1D, RBMY1E, RBMY1F, RBMY1J, REG3G, RESP18, RGR, RGS1, RGS2, RGS21, RHOB, RLN3, RNASE10, RNASE11, RNASE12, RNASE9, RNF152, RPL10L, RTP3, RXFP3, S100A7, SACK1G, SAGE1, SALL3, SAMD7, SCD, SCGB1D1, SCGB1D4, SEC14L4, SEMG1, SEMG2, SERPINB12, SERPINB13, SERPINB3, SERPINB4, SERPINI2, SIK1, SIX3, SLC16A1, SLC16A13, SLC17A6, SLC18A3, SLC22A10, SLC22A6, SLC22A8, SLC2A7, SLC35D3, SLC38A2, SLC5A8, SLC6A18, SLC6A5, SLITRK3, SMCP, SMR3A, SMR3B, SOCS1, SOCS2, SOCS3, SOST, SOX1, SOX14, SOX3, SP8, SPACA3, SPAM1, SPANXC, SPANXD, SPANXN1, SPANXN2, SPANXN3, SPANXN4, SPANXN5, SPATA19, SPINT3, SPINT4, SPMAP2, SPO11, SPP1, SPRR1B, SPRR2B, SPRR2D, SPRR2E, SPRR2G, SPRR4, SPZ1, SQLE, SRGN, SSTR4, SSX1, SSX2, SSX3, SSX4B, SSX5, SSX7, STH, STOML3, STRA8, SYCN, SYT14, SYT7, TAAR2, TAAR5, TAAR6, TAAR8, TACR3, TAS2R1, TAS2R16, TAS2R38, TAS2R39, TAS2R40, TAS2R41, TAS2R7, TAS2R9, TBC1D26, TBX22, TBX5, TCAP, TEKTL1, TEX101, TEX13B, TEX28, TFDP3, TGFBR3, TGIF2LX, TGIF2LY, TGM6, TGM7, THBS1, TINAG, TLX3, TM7SF2, TMC2, TMEM174, TMEM202, TMEM207, TMEM215, TMEM225, TMEM45B, TMEM89, TMEM95, TMIGD1, TMPRSS11B, TMPRSS11F, TMPRSS12, TNP1, TNP2, TP53I3, TPD52L3, TREM2, TRIM43, TRIM48, TRIM60, TRIM71, TRIML2, TSHB, TSPAN13, TSPY1, TSPY2, TSPY3, TTC29, TUBB2A, TYMP, TYMS, UBD, UBL4B, UBQLN3, UCN3, UGT2A3, UNCX, USP26, USP29, VAX1, VCY, VCY1B, VIL1, VN1R4, VPREB1, WFDC11, WFDC12, WFDC13, WFDC5, WFDC6, WFDC9, WNT3A, XAGE1A, XAGE5, ZCCHC13, ZFAND5, ZFP36, ZIC3, ZIC5, ZNF804B, ZNRF4, ZP2, ZSWIM2

Column: medi-105-e46841-s002.xlsx-Table_S4-node1
Genes (10): AOX1, CAT, CCL2, IL1B, NOS3, PYGL, SLC17A3, SLC22A12, SLC2A9, XDH

Column: medi-105-e46841-s002.xlsx-Table_S4-node2
Genes (7): AOX1, CAT, CCL2, IL1B, NOS3, SLC22A12, SLC2A9

Column: medi-105-e46841-s002.xlsx-Table_S5-Common_name
Genes (61): ACHE, ADORA1, ADORA2A, ADORA2B, ADORA3, ADRA1A, ADRA1B, ADRA1D, BRAF, BRD2, BRD3, BRD4, BRDT, CA1, CA2, CHEK1, CHEK2, CHIA, CHRM1, CHRM2, CNOT7, CTNNB1, DPYD, DRD2, DUSP3, EDNRA, FYN, GDA, GSK3B, GSR, HCAR2, HPRT1, HTR1A, HTR1E, HTR2A, HTR7, KCNH2, KDM4A, KDM4B, KDM4C, KDM5B, KDM5C, LCK, MAOA, MAOB, NGF, NOD1, NOD2, OPRK1, OPRM1, PARP1, PDE4A, PDE5A, PLAUR, PNP, SLC6A4, TDP2, TK1, TYMP, TYMS, XDH

Column: medi-105-e46841-s002.xlsx-Table_S6-MIR122
Genes (1152): A2M, AATF, ABCA1, ABCB11, ABCB4, ABCB7, ABCC2, ABCC3, ABCG1, ABHD5, ABO, ACACA, ACACB, ACADL, ACADM, ACADVL, ACE2, ACER3, ACLY, ACOT12, ACOX1, ACSL1, ACSL3, ACTB, ACTC1, ACTR2, ACTR3, ADA2, ADAMTS9, ADAMTSL2, ADAR, ADH1A, ADH1B, ADIPOQ, ADIPOR1, ADIPOR2, ADRB2, ADRB3, AFP, AGER, AGRP, AGT, AGTR1, AGTRAP, AGXT2, AHNAK, AHR, AHSA1, AHSG, AIM2, AKR1A1, AKR1B10, AKR1D1, AKT1, AKT2, AKT3, ALB, ALCAM, ALDH1L2, ALDH2, ALDOB, ALK, ALMS1, ALOX12, ALPP, AMH, ANGPT2, ANGPTL2, ANGPTL3, ANGPTL4, ANGPTL8, ANXA2, AOC3, AP2A1, AP2A2, AP2B1, APLN, APOA1, APOA5, APOB, APOC3, APOE, APOF, APP, APPL1, APPL2, AQP3, AQP9, AR, AREG, ARPC1B, ARPC2, ARPC4, ARRDC3, AS3MT, ASS1, ATAD3A, ATF3, ATF4, ATG3, ATG7, ATP1A1, ATP2A2, ATP5F1A, ATP5F1B, ATP7B, ATXN2L, AVP, AZGP1, BBC3, BBS1, BCAP31, BCAT1, BCL2, BDNF, BGLAP, BHMT, BIRC5, BLVRA, BMP4, BMP6, BMP8B, BMPR1A, BNIP3, C1QTNF1, C1QTNF3, C1QTNF4, C1QTNF9, C3, CACNA2D1, CAD, CALD1, CAND1, CANX, CARD6, CASP3, CASP7, CASP8, CAT, CAV1, CBS, CCAR2, CCL11, CCL19, CCL2, CCL20, CCL21, CCL5, CCN1, CCN2, CCNC, CCR2, CCR9, CCRL2, CCT2, CCT3, CCT4, CCT5, CCT8, CD14, CD163, CD274, CD34, CD36, CD38, CD40, CD40LG, CD44, CD82, CDH2, CDH5, CDK4, CDK8, CDKAL1, CDKN1A, CDKN2AIP, CDKN3, CELF5, CELSR2, CEP192, CERS4, CERS5, CES1, CES2, CETP, CFD, CFL1, CHCHD2, CHGA, CHI3L1, CHST2, CHUK, CIDEA, CIDEB, CIDEC, CILP2, CISD2, CKAP4, CLCN2, CLGN, CLOCK, CLTC, CLU, CMIP, CMKLR1, CNOT7, CNR1, CNR2, COL13A1, COL1A1, COL21A1, COL3A1, COLGALT1, COP1, COPA, CP, CPN1, CPS1, CPT1A, CPT2, CRACR2A, CRAT, CREB1, CRP, CRTC1, CTLA4, CTNNB1, CTPS1, CTSD, CTSS, CUL3, CUL4A, CWF19L1, CXADR, CXCL10, CXCL16, CXCL8, CXCR3, CXCR4, CYBA, CYBB, CYP1A1, CYP1A2, CYP2A6, CYP2B6, CYP2C19, CYP2C8, CYP2C9, CYP2D6, CYP2E1, CYP3A4, CYP46A1, CYP4A11, CYP4F2, CYP4F3, CYP7A1, DARS1, DBI, DCLK1, DDB1, DDIT3, DDRGK1, DDX1, DDX17, DDX3X, DDX46, DDX5, DDX60L, DEPTOR, DERL1, DGAT1, DGAT2, DGCR8, DHCR24, DHX15, DHX9, DICER1, DIO1, DKK1, DMGDH, DNAJA1, DNAJB11, DNAJB12, DNAJC11, DNAJC15, DNASE1, DNMT1, DPM1, DPP4, DROSHA, DSP, DUSP14, DUSP22, DUSP26, DYNC2I2, E2F1, E2F2, EBNA1BP2, ECHS1, EDA, EDC4, EEF1A1, EFTUD2, EGFR, EGR1, EHBP1L1, EHMT2, EIF2AK3, EIF2AK4, EIF3B, EIF3E, EIF3F, EIF3L, EIF4A1, EIF4A2, EIF4A3, EIF4G1, EIF6, ELANE, ELAVL1, ENHO, ENPP1, ENPP2, EP300, EPAS1, EPRS1, ERLIN1, ERLIN2, ERN1, ESM1, ESR1, EZH2, F2, F3, FABP1, FABP12, FABP2, FABP4, FABP6, FADS1, FADS2, FAF2, FAM174A, FAM3A, FAM3B, FAM3D, FARP1, FARSA, FAS, FASLG, FASN, FBN1, FBXO2, FBXW7, FCN2, FDFT1, FETUB, FFAR4, FGA, FGB, FGF19, FGF21, FGF23, FGFR4, FGL1, FLNA, FLT1, FMO3, FN1, FNDC5, FOXA2, FOXO1, FPR2, FST, FSTL3, FTH1, FTL, FTO, G6PC1, GANAB, GAPDH, GARS1, GBA3, GBP2, GC, GCG, GCKR, GCLC, GCN1, GDF11, GDF15, GDF2, GFER, GFPT1, GGT1, GGT5, GH1, GHR, GHRL, GLP1R, GLT8D2, GLUD1, GNMT, GOLM1, GOT1, GOT2, GPAM, GPBAR1, GPC4, GPD2, GPI, GPLD1, GPNMB, GPR180, GPR39, GPR55, GPT, GPT2, GPX1, GPX4, GREM1, GRHL2, GRIA3, GRK2, GRM5, GRN, GSDMD, GSK3B, GSS, GSTK1, GSTM1, GSTP1, GSTT1, GTF2I, H1-4, H2BC11, H2BC18, H4C1, H4C11, H4C12, H4C13, H4C14, H4C15, H4C16, H4C2, H4C3, H4C4, H4C5, H4C6, H4C8, H4C9, HADHA, HAMP, HBB, HCAR2, HDAC8, HFE, HGF, HIF1A, HIF3A, HIGD1A, HJV, HKDC1, HLA-DQB1, HMCES, HMGB1, HMGCR, HMGCS2, HMOX1, HNF1A, HNF4A, HNRNPA1, HNRNPA3, HNRNPC, HNRNPF, HNRNPH1, HNRNPK, HNRNPL, HNRNPM, HNRNPU, HNRNPUL1, HP, HS3ST1, HSD11B1, HSD17B11, HSD17B13, HSF1, HSP90AA1, HSP90AB1, HSP90B1, HSPA1A, HSPA5, HSPA6, HSPA8, HSPA9, HSPB1, HSPD1, HSPH1, HTR2A, HUWE1, HYOU1, IARS1, ICAM1, IDH1, IDO1, IFIH1, IFNG, IFNL3, IFNL4, IGF1, IGF1R, IGF2BP1, IGFBP1, IGFBP2, IGFBP3, IGFBP5, IGFBP7, IHH, IKBKB, IL10, IL11, IL13, IL17A, IL18, IL18BP, IL19, IL1A, IL1B, IL1RAPL2, IL1RN, IL21, IL22, IL22RA1, IL25, IL27, IL34, IL38, IL6, IL6R, IL6ST, ILF2, ILF3, IMMT, INHBA, INHBE, INPPL1, INS, INS-IGF2, INSIG1, INSIG2, INSR, IP6K1, IRF3, IRF7, IRGM, IRS1, IRS2, ITGB3BP, ITLN1, ITPR2, JAZF1, JMJD1C, JRKL, JUN, KDM1A, KDM4B, KDM6B, KEAP1, KHK, KL, KLB, KLF3, KLF6, KRT18, KRT8, LAMP3, LAP3, LBP, LCAT, LCN1, LCN2, LCP1, LDLR, LECT2, LEP, LEPR, LGALS3, LGALS3BP, LIPA, LIPC, LIPE, LITAF, LMNA, LOX, LOXL1, LOXL2, LPA, LPIN1, LPL, LRP5, LRP6, LRPPRC, LRRFIP2, LRRK2, LTBP3, LUM, LYPLAL1, MACROD2, MAIP1, MALRD1, MAP2K4, MAP2K7, MAP3K14, MAP3K4, MAP3K5, MAP3K7, MAP3K8, MAPK12, MAPK13, MAPK14, MAPK8, MAPK9, MARCHF7, MARS1, MAS1, MAT1A, MATR3, MAVS, MBOAT7, MBTPS1, MCM3, MCM5, MCM7, MDM2, MERTK, MFN2, MICA, MIF, MLX, MLXIPL, MMP13, MMP2, MMP7, MMP9, MOGAT2, MPC1, MSR1, MT-CYB, MT-ND3, MT-ND6, MTARC1, MTHFR, MTOR, MTTP, MXD3, MYBBP1A, MYC, MYD88, MYH10, MYH14, MYH9, MYL6B, MYO18A, MYO1B, MYO1C, MYO1D, MYO6, NADK2, NAMPT, NCAN, NCOA5, NDUFS1, NEU1, NFE2, NFE2L2, NFKB1, NGF, NLRC4, NLRP2, NLRP3, NNMT, NOS2, NOS3, NOTCH1, NOX4, NPC1L1, NPC2, NPEPPS, NPPB, NPY, NR0B2, NR1H2, NR1H3, NR1H4, NR1I2, NR1I3, NR4A1, NR5A2, NREP, NRG1, NRG4, NTS, NUCB2, NUCLEOLIN, NUDT21, OGT, OLFM2, OLFM4, OLR1, ONECUT2, OSBPL3, OSM, OSMR, OSTF1, OSTN, OTC, OTUB1, P2RX7, P4HA1, P4HB, PABPC1, PABPC4, PACSIN2, PALLD, PARK7, PARP1, PARVB, PC, PCBP1, PCBP2, PCK1, PCK2, PCSK7, PCSK9, PDE4A, PDGFA, PDGFRB, PDIA3, PDK4, PEG10, PEMT, PEPD, PGAM5, PHGDH, PHLDA1, PHLPP2, PIK3CA, PIK3CB, PIK3CD, PIK3CG, PIK3R3, PINK1, PKLR, PKM, PKNOX1, PLAU, PLAUR, PLEKHO1, PLIN1, PLIN2, PLIN3, PLIN5, PLPPR4, PLTP, PNPLA2, PNPLA3, POLG, POLR2D, PON1, POSTN, PPARA, PPARD, PPARG, PPARGC1A, PPARGC1B, PPDPF, PPIB, PPIG, PPM1K, PPP1CA, PRDX1, PRDX5, PREP, PRKAA1, PRKAA2, PRKAB1, PRKAB2, PRKCD, PRKCE, PRKDC, PRKN, PRL, PRMT3, PRMT7, PRNP, PRPF8, PSMC2, PSMD2, PTBP1, PTEN, PTGS2, PTPN1, PTPRD, PTPRU, PTX3, PUF60, PZP, QARS1, RAB24, RAB32, RACK1, RAMP3, RARRES2, RARS1, RB1, RB1CC1, RBM14, RBP4, RDH5, RELA, REPIN1, RETN, RETNLB, RGN, RGS14, RGS5, RHBDF2, RIMKLA, RIPK3, RLN2, RNF128, RNF5, RNF6, ROCK1, RPL10, RPL10A, RPL12, RPL13, RPL17-C18orf32, RPL23A, RPL24, RPL27, RPL3, RPL30, RPL4, RPL5, RPL6, RPL7, RPL7A, RPL8, RPL9, RPLP2, RPN1, RPS11, RPS15, RPS15A, RPS17, RPS18, RPS2, RPS23, RPS3A, RPS4X, RPS6KA3, RPS8, RPS9, RPTOR, RRBP1, RTCB, RTN4, RTRAF, RUNX1, RUVBL1, RUVBL2, S100A11, S100A6, S100A9, SAMD8, SAMM50, SCAP, SCARB1, SCARB2, SCD, SCP2, SCT, SCTR, SDC4, SEC14L3, SEC16A, SEL1L3, SELENOP, SELENOW, SELP, SENP2, SENP3, SERPINA1, SERPINA12, SERPINB3, SERPIND1, SERPINE1, SERPINF1, SERPINH1, SESN2, SF3B1, SF3B3, SFRP4, SFRP5, SH2B1, SH3RF2, SHBG, SHC1, SHH, SI, SIK2, SIRT1, SIRT2, SIRT3, SIRT4, SIRT5, SIRT6, SIRT7, SLAMF1, SLC10A1, SLC13A5, SLC17A5, SLC17A9, SLC25A1, SLC25A10, SLC25A11, SLC25A12, SLC25A13, SLC25A22, SLC25A3, SLC25A47, SLC27A2, SLC27A4, SLC27A5, SLC2A1, SLC2A4, SLC2A8, SLC30A9, SLC38A8, SLC39A14, SLC39A4, SLC3A2, SLC40A1, SLC46A3, SLC7A3, SLC9A6, SLC9A9, SLPI, SMAD3, SMAD4, SMAD7, SMOC2, SMPD3, SMURF1, SNAI2, SNRNP200, SNRPD2, SNX8, SOAT1, SOAT2, SOCS2, SOD1, SOD2, SOD3, SOST, SP1, SPARC, SPDL1, SPHK1, SPINK1, SPP1, SPTAN1, SQSTM1, SRD5A2, SREBF1, SREBF2, SRRM1, SRRM2, SRSF1, SRSF4, SRSF6, SRSF7, ST8SIA1, STAR, STAT1, STAT3, STAT5A, STEAP3, STEAP4, STING1, STK11, STK17B, SUB1, SUCNR1, SUGP1, SULT2A1, SYVN1, TAFA5, TAGLN, TAOK1, TAOK3, TARDBP, TBX20, TCF7L2, TCP1, TERT, TET1, TET2, TET3, TEX36, TF, TFEB, TFR2, TFRC, TGFB1, TGFBR1, TGFBR2, TH, THBD, THBS1, THBS2, THRAP3, THRSP, TIMP1, TIMP2, TIPE1, TIPE2, TJP1, TLCD4, TLCD4-RWDD3, TLL1, TLR1, TLR2, TLR4, TLR6, TM6SF1, TM6SF2, TMBIM1, TMBIM6, TMC4, TMEM97, TMOD3, TMPO, TMPRSS6, TMSB4X, TNF, TNFAIP3, TNFRSF11B, TNFRSF19, TNFRSF1A, TNFRSF1B, TNFSF10, TNFSF11, TP53, TP53BP2, TP63, TPM1, TPM2, TPM3, TPM4, TRAF1, TRAF3, TRAF6, TREM2, TRIB1, TRIB3, TRIM21, TRIM28, TRIM31, TRIM38, TRIM59, TRIM67, TRIM8, TRPC4AP, TSC1, TSC22D4, TSHB, TSKU, TTF2, TTR, TUBA1C, TUG1, TWIST2, TXNIP, TXNL1, TXNRD2, UBE2D1, UBE2D3, UBE3A, UBQLN4, UCP1, UCP2, UCP3, UFL1, UGDH, UGT1A1, UGT1A10, UGT1A3, UGT1A4, UGT1A5, UGT1A6, UGT1A7, UGT1A8, UGT1A9, ULK1, UROC1, USP10, USP14, USP18, USP4, USP7, UTRN, VARS1, VCAM1, VCP, VDR, VEGFA, VIL1, VIM, VMP1, VSIG4, VTN, WBP2, WNT1, WNT3A, WNT5A, WWTR1, XBP1, XDH, XPO4, XPR1, XRCC5, YAP1, YARS1, YBX1, YBX3, YIPF1, YIPF6, YTHDC2, YWHAE, YWHAQ, YY1, ZBTB7A, ZDHHC24, ZHX2, ZNF267, ZNF300, ZNF638, ZP4, ZPR1

Column: medi-105-e46841-s002.xlsx-Table_S7-Unnamed_5
Genes (188): ACOT7, AGMAT, AGRN, AKR7A2, AKR7A3, ALDH4A1, ALPL, ARHGEF10L, ARHGEF19, ARID1A, ASAP3, ATAD3A, ATAD3B, ATP13A2, ATP5IF1, B3GALT6, C1QA, C1QB, C1QC, CA6, CAMK2N1, CAMTA1, CASZ1, CCDC28B, CCNL2, CD52, CDA, CDC42, CELA2A, CEP104, CFAP74, CHD5, CIROZ, CLCN6, CLCNKA, CLCNKB, CLIC4, CLSTN1, CNR2, CORT, CTNNBIP1, CTRC, DDOST, DHDDS, DHRS3, DVL1, ECE1, EFHD2, EMC1, ENO1, EPB41, EPHA2, EPHB2, ERRFI1, ESPN, FABP3, FBXO42, FBXO44, FBXO6, FCN3, FGR, FNDC5, FUCA1, GALE, GMEB1, GNB1, GPATCH3, GPR3, GRHL3, H6PD, HDAC1, HMGCL, HNRNPR, HPCA, HSPG2, ICMT, ID3, IFNLR1, INTS11, ISG15, KDF1, KDM1A, KHDRBS1, KIF1B, LCK, LDLRAP1, LRRC47, LYPLA2, MACO1, MAN1C1, MASP2, MATN1, MECR, MFAP2, MFN2, MIB2, MTHFR, MTOR, MYOM3, NADK, NMNAT1, NOL9, NPHP4, NPPA, NPPB, NR0B2, PADI1, PADI2, PADI4, PADI6, PAFAH2, PANK4, PAQR7, PARK7, PAX7, PDIK1L, PDPN, PER3, PEX10, PEX14, PGD, PHF13, PIGV, PIK3CD, PINK1, PLA2G2A, PLA2G2D, PLA2G2E, PLA2G2F, PLA2G5, PLEKHG5, PLEKHM2, PLOD1, PNRC2, PRDM16, PRDM2, PTAFR, PTP4A2, PUM1, RCAN3, RER1, RHCE, RHD, RPL11, RPS6KA1, RUNX3, S100PBP, SCNN1D, SDC3, SDHB, SELENON, SERINC2, SESN2, SKI, SLC25A33, SLC2A7, SLC30A2, SLC45A1, SLC66A1, SLC9A1, SMIM1, SMPDL3B, SPEN, SRSF10, STMN1, SYNC, TARDBP, TNFRSF14, TNFRSF1B, TNFRSF25, TNFRSF4, TNFRSF8, TNFRSF9, TP73, TPRG1L, TRIM63, TRNAU1AP, TXLNA, UBIAD1, UBR4, VWA1, WDTC1, WNT4, WRAP73, XKR8, YARS1, ZCCHC17, ZNF683

Column: medi-105-e46841-s002.xlsx-Table_S8-FGFR1
Genes (16): ANGPTL3, CDK9, DGAT2, FASN, FGF19, GCGR, GLP1R, HSD17B13, KLB, LGALS3, NR1H4, PDE4A, PNPLA3, PPARA, PPARD, RIPK1
